Source: Rummagene, which extracts columns of genes from supplementary tables. Genes are given as human symbols even where the study used another organism, and not in the table's order.

Genes (8): CA5A CA7 CA4 CA3 CA1 CA6 CA8 CA2
Column: RISA-42-2781.nxml--Unnamed_0; RISA-42-2781.nxml--Sets
Caption: sets, we calculate AICs for each model, independently and present the results in Table **3**  AICs for all eight models in the four different setsModelsCA1CA2CA3CA4CA5CA6CA7CA8Mean set AIC value

Paper: PMC10078644
